Paper: PMC12179407 (part 2 of 2)
Gene lists read by software from the paper's tables and supplementary files (Rummagene). Names were converted to human gene symbols, whatever the organism studied; row order is not kept.

Column: MCO2-6-e70261-s002.xls-Genebody_Senescent_vs_Youn_down-Down-regulated_hydromethylated_sites_in_genebody_region_between_the_senescent_cells_and_the_young_cells
Genes (179): ADAM23, ADH4, AKAP11, ANKRD46, ASTN2, B4GALT1, BCO2, BMI1, BPNT2, C12orf75, CC2D2B, CCDC81, CD2, CDC20B, CDH9, CDK4, CEACAM8, CEP126, CHRDL2, CHURC1, CLEC12A, CLEC12B, CLEC1A, CMKLR1, CMTR2, CNGA3, COMMD9, COX17, CRTAC1, CST5, CT47A1, CT47A10, CT47A11, CT47A2, CT47A3, CT47A4, CT47A5, CT47A6, CT47A8, CT47A9, CTBS, CXorf58, DBT, DCN, DEF6, DNAJA1, DNAJB4, DUSP5, DYTN, EIF4E3, ELSPBP1, ERGIC2, EXOC5, EXTL2, F5, FAM81A, FCAMR, FOXO4, FRA10AC1, GAP43, GCC2, GCOM1, GDAP1, GINS3, GPATCH11, GRAMD1C, GRXCR1, GUCY1B1, H2BC12, HAUS2, HHATL, HMGCR, HNRNPA2B1, IDI1, IER2, IER3IP1, IFI44L, ITGA4, ITGAD, ITPRID2, KCNS3, KIF11, KITLG, LIPN, LRRC4C, LRRC52, LYNX1, MAGIX, MAGOHB, MAPK1IP1L, MED31, MEDAG, MEF2C, MFGE8, MTX3, MUC15, MUTYH, MYL1, NR0B1, OBI1, OLR1, OR51E2, ORMDL1, OTC, PATL1, PDE4D, PDE8B, PEX1, PGA3, PGCKA1, PLAC8L1, PLEK, PLEKHG4, PLPPR5, POGLUT1, POLK, POTEB, PRDX5, PSMA2, PTPN20, RASL12, RDH12, REPS1, RFPL2, RGN, RGS7BP, RIPK2, RNF145, RPE, RTL9, SAP30L, SAR1A, SAXO1, SELL, SEMA6D, SERPINB7, SGMS2, SH2D1A, SKIC8, SLAIN1, SLC22A2, SLC22A8, SLC27A2, SLC35G1, SLC5A1, SLC5A6, SPANXN2, SPATA31C2, STK17A, SULT6B1, TCF19, TESPA1, TET2, TMEM100, TMEM14A, TMEM150C, TMEM212, TNN, TPP1, TSC22D2, UBE2T, UNC5CL, USP6, VDAC2, VPS35, VSIG1, VSTM5, ZNF185, ZNF22, ZNF221, ZNF233, ZNF248, ZNF502, ZNF518A, ZNF594, ZNF621, ZNF714, ZNF727, ZNF749

Column: MCO2-6-e70261-s004.xlsx-up_TET3-KO_PQ_vs_Cas9_PQ-Unnamed_10
Genes (956): AACS, AADACL3, AARD, AARS2, ABCA4, ABI3, ABO, ABR, ACBD4, ACKR2, ACKR4, ACOT12, ACP2, ACR, ACTRT2, ACVRL1, ADAMTS8, ADARB1, ADCY5, ADCY7, ADD1, ADGRG5, ADK, ADRM1, AEBP2, AFAP1L1, AGMAT, AGO3, AHCY, AIF1L, AK1, AK6, AKAP7, AKAP8, AKNAD1, AKR1A1, AKTIP, ALDH16A1, ALDH1B1, ALOXE3, ALX3, AMACR, AMIGO3, AMN1, AMZ1, ANKK1, ANKRD33B, ANKRD52, ANKS1B, AOC1, AOPEP, AP1S1, APLP1, APOC1, ARF3, ARFGAP1, ARFGEF2, ARG1, ARHGEF11, ARL17A, ARMC10, ARMC2, ART5, ASB18, ASIP, ATF7, ATP5F1D, ATP5PF, ATP6V0A2, ATP6V1C1, ATP6V1G1, ATP6V1G3, ATP8B2, ATP9A, ATP9B, AURKAIP1, AZIN1, B3GLCT, B4GALNT1, B4GALT2, BABAM1, BAMBI, BANP, BCAR1, BCL2L13, BCL6, BDNF, BHLHA9, BICRAL, BLTP1, BOLA2, BOLA2B, BPIFB6, BRF2, BRMS1L, C1QBP, C1orf185, C1orf198, C1orf226, C1orf56, C22orf15, C3orf80, C7, CACNA1C, CACNB4, CALU, CAPN3, CAPSL, CARHSP1, CARTPT, CASP5, CATIP, CAV1, CBL, CBX2, CCDC127, CCDC144A, CCDC163, CCK, CCL19, CCR9, CCZ1B, CD177, CD1C, CD209, CD248, CD44, CD48, CD86, CDC26, CDH17, CDH26, CDH3, CDRT15L2, CDYL, CEACAM21, CEMP1, CEP350, CFAP100, CFD, CFHR1, CFHR2, CFTR, CHCHD7, CHMP2A, CHMP6, CHODL, CHST10, CHST4, CIC, CKAP5, CLCC1, CLEC18B, CLEC2B, CLEC3B, CLK3, CLTB, CNGA2, CNOT3, CNTFR, CNTN1, CNTN2, COA4, COA7, COL11A2, COL7A1, COPZ2, COQ10B, COX6C, COXFA4L2, CPNE2, CPNE7, CPNE8, CRK, CRX, CSAD, CSF3, CSH2, CSRP1, CTAG1A, CTAG1B, CTCFL, CTNNBL1, CTSE, CXCL3, CXCR3, CYRIB, CYSTM1, DAB1, DCAF5, DCDC2B, DCPS, DCTN1, DCTN4, DDIT3, DDX20, DDX59, DEFB107A, DEFB107B, DEK, DENND1A, DEXI, DGKZ, DHRS2, DHRS3, DHX34, DIP2B, DIPK1B, DIPK2B, DLG3, DLGAP5, DMC1, DMD, DNAH14, DNAJC21, DNAJC6, DPF3, DPP7, DRC1, DRG2, DUS1L, DUSP14, DYDC2, DYSF, E2F5, ECE1, EEF1A2, EIF3M, ELMO1, ELMO2, EMB, EMC10, EMC6, EML6, EN2, EPB41L3, EPPIN, EPPIN-WFDC6, EPS15, ERICH1, ERLIN2, ERMN, ERO1B, ESRP1, ESRRA, ESYT2, ETS1, EXOSC4, F11R, F8, FAM107A, FAM110A, FAM111B, FAM131C, FAM163B, FAM171B, FAM209B, FAM47C, FAM8A1, FAM90A7, FBN3, FBXL13, FBXO28, FBXO6, FBXW2, FCER1G, FCRL1, FERMT2, FGD3, FGF1, FGF11, FGF4, FGFR3, FKBP15, FLII, FNDC5, FOLR2, FOLR3, FOXJ2, FOXM1, FRG2B, FRMD6, FSHR, FSTL3, FYB1, GAB4, GABPA, GAGE13, GAGE2A, GAGE2B, GAGE2C, GAGE2D, GAGE8, GAK, GALNT17, GALP, GALR3, GARIN1B, GARIN3, GARIN5A, GBX1, GDF6, GDPD1, GEMIN7, GGT5, GH2, GHRHR, GJA8, GLRX, GML, GMPR2, GNA11, GNA12, GNGT2, GOLM1, GOSR2, GPNMB, GPR148, GPR162, GPR176, GPR3, GPR37, GPRC5B, GPT, GREB1L, GRIP1, GRM1, GRM5, GRWD1, GTSE1, GUCA1C, H2AX, HDHD3, HEATR3, HECA, HEXB, HIF3A, HINFP, HJV, HK2, HLA-DRA, HMBOX1, HMCES, HNF1A, HOXB13, HOXC13, HSD11B1, HSD17B14, HSP90B1, HSPA1B, HSPA4, HSPA5, HSPBP1, HTR2B, HYLS1, ICOSLG, IFT22, IFT80, IGFBP2, IGSF3, IGSF8, IKZF4, IL17RE, IL19, IMPG1, INAVA, INCA1, INKA2, INSL5, INTS8, INTS9, IQANK1, IQCF5, IQCK, IRF6, IRX4, ITCH, ITM2C, ITPA, IVL, JPH3, JPT1, KBTBD4, KCNG4, KCNH2, KCNT1, KCTD12, KCTD20, KCTD6, KDM2A, KIAA0319L, KIAA1614, KIF1C, KIFC2, KLF16, KLHDC8A, KLHL22, KLHL40, KLHL7, KLK2, KMT5C, KRI1, KRT18, KRT222, KRT37, KRT4, KRT6C, KRT73, KRT74, KRT76, KRT8, KRT82, KRT85, KRTAP10-6, KRTAP12-2, KRTAP12-3, KRTAP13-3, KRTAP19-6, KRTAP5-5, KRTCAP2, KSR2, KYAT3, LAMA5, LBP, LBR, LBX2, LCE1E, LENG1, LGALS12, LHFPL7, LIAS, LIFR, LIN7B, LIPT1, LLGL1, LMNA, LOXHD1, LRP8, LRRC38, LRRC4, LRRC43, LRRC46, LRTM1, LSP1, LYLDT1, LYNX1, MACF1, MACROD1, MANBAL, MANF, MAP1LC3A, MAP2K3, MAP7, MAPK11, MAPK12, MBD6, MCRS1, ME2, MED13L, MED18, MED30, MEP1A, MGAM2, MGAT4B, MICOS10, MICOS10-NBL1, MIOS, MLC1, MLLT6, MMACHC, MMRN2, MNDA, MNX1, MPHOSPH9, MR1, MROH7, MROH9, MRPL10, MRPL14, MRPL28, MRPL32, MSL1, MST1, MT1E, MTARC2, MTCH1, MTERF4, MTMR11, MTMR4, MTRFR, MUC12, MXRA8, MYC, MYEF2, MYH10, MYL5, MYLK3, N4BP1, NADK2, NAIP, NANP, NAPB, NAPSA, NASP, NAT10, NBPF14, NBPF8, NBPF9, NCAPG2, NCMAP, NCOA6, NDRG3, NDUFB10, NDUFS3, NDUFS8, NECAB1, NECTIN2, NEK6, NES, NFATC2IP, NFIA, NFIC, NFS1, NHSL1, NIM1K, NLRC5, NMUR2, NODAL, NOL6, NOP56, NOTCH4, NPAS1, NR1H3, NRBP2, NRN1L, NUCB1, NUCKS1, OR10H5, OR2AT4, OR2G2, OR4D1, OR5F1, OR5T2, OR6X1, OR8B4, OR8S1, ORM2, OTOA, OTUD7B, OXR1, P4HA2, PAAF1, PACC1, PALM2AKAP2, PAMR1, PARD6B, PARD6G, PARL, PASK, PAX6, PCDHA8, PCDHB10, PCDHB8, PCDHGA5, PCDHGC4, PCNA, PDE1C, PDE2A, PDE4A, PDF, PDGFRB, PDIK1L, PDYN, PDZK1IP1, PERM1, PET100, PEX5L, PGA3, PGAP2, PGM2, PHACTR3, PHF20, PHF21A, PHF21B, PIANP, PIGB, PIGBOS1, PIGM, PIH1D1, PIN1, PKIB, PLAG1, PLAGL1, PLCG1, PLCL2, PLEC, PLEK, PLEKHB1, PLEKHG4B, PMS2, PNISR, PNMA8B, POLA2, POLD4, PORCN, PPP1CA, PPP1R7, PRDM10, PRG2, PRKAB2, PRLH, PROP1, PRPF19, PRPF4, PRSS3, PRSS54, PSAPL1, PSMA2, PSMB10, PSMB4, PSMC6, PTGS2, PTN, PTP4A2, PTPN3, PTPRN, PWWP2A, PXT1, PYCR1, RAB38, RAB3C, RABEP1, RAD17, RAD51B, RAP1GAP, RAPGEF1, RARRES2, RASAL2, RASL10A, RASSF5, RBBP9, RBMXL1, RBP7, RCC2, RGS4, RHBDL3, RHNO1, RHOT2, RIMKLA, RIPOR1, RLF, RLIG1, RMI2, RND3, RNF123, RNF133, RNF181, RNF185, RNF213, RNF34, RNF43, ROMO1, RPL10, RPL13A, RPL32, RPL9, RPS10, RPS10-NUDT3, RPS12, RPS19, RPS19BP1, RPS4X, RRAD, RREB1, RSPH4A, RTBDN, RUMY1, RUMY2, RUNX1T1, RUSC2, RXRG, S100A10, S100A2, SACK1B, SACK1H, SAMD11, SAMD13, SCARA3, SCN4B, SCRN1, SDCBP2, SDHA, SEC24C, SELENOH, SEMA3F, SEMA4F, SEPTIN5, SERPINB5, SERPING1, SEZ6L, SFSWAP, SFT2D2, SFTPA2, SGSM3, SH2D3C, SH2D4B, SH3RF3, SHANK2, SHANK3, SHISA9, SHMT2, SIAH1, SKA1, SLC11A2, SLC12A3, SLC12A4, SLC12A8, SLC13A3, SLC13A5, SLC22A14, SLC25A10, SLC2A11, SLC31A1, SLC31A2, SLC35B4, SLC37A4, SLC38A4, SLC38A7, SLC39A8, SLC44A4, SLC4A7, SLC5A10, SLC67A2, SLC6A13, SLC8A3, SLC9A1, SLC9A5, SLC9C2, SLCO2B1, SLCO4A1, SLFNL1, SLX1A, SLX1B, SMARCC2, SMC4, SMG6, SMIM23, SMKR1, SNAP47, SNAPC2, SNRPC, SORBS3, SOX15, SP110, SP6, SPATA20, SPATA22, SPATA25, SPATA2L, SPDEF, SPDYC, SPECC1, SPEM2, SPI1, SQLE, SRARP, SREK1, SRGAP1, SRR, SSH2, SSR2, ST3GAL3, ST6GALNAC4, ST6GALNAC6, STAT1, STING1, STK10, STRA8, STRAP, STRIP2, STX6, SULT1A3, SULT1A4, SUN2, SUN5, SUPT5H, SUZ12, SYDE2, SYNE2, SYNJ1, SYNPO, SYT15, SYT17, TAF5L, TAF6L, TAF7, TAF9, TANGO6, TAX1BP1, TAX1BP3, TBC1D16, TBCC, TCEAL1, TCEAL2, TEAD2, TENM4, TERB1, TFF2, TGFBR3, TGIF1, THAP11, THAP12, THAP4, TIAM2, TIPE2, TIPRL, TLCD3A, TLCD4, TLCD4-RWDD3, TLDC2, TLE3, TLR9, TM4SF18, TM4SF5, TMC4, TMC6, TMC8, TMCC2, TMCC3, TMEM135, TMEM14A, TMEM14B, TMEM150C, TMEM158, TMEM174, TMEM175, TMEM176A, TMEM176B, TMEM182, TMEM222, TMEM235, TMEM256, TMEM63B, TMPRSS4, TMT1B, TNFAIP8L2-SCNM1, TNFRSF13B, TNFRSF25, TNFRSF8, TNK2, TOB1, TOMM34, TOMM40L, TOX, TP53, TP53INP1, TPD52, TPM3, TPTEP2-CSNK1E, TRABD, TRAF3IP3, TRARG1, TRIM25, TRIM33, TRIM41, TRIM45, TRIM46, TRIM62, TRIM64C, TRPC4AP, TRPV1, TSGA10, TSPAN10, TTC33, TULP2, TWIST2, UBB, UBE2H, UBE2J2, UBE2V2, UBE2W, UCKL1, UGP2, UPK1B, UPK3A, URB2, URM1, USH2A, USP1, USP17L1, USP17L4, USP19, VAMP4, VIL1, VILL, VIRMA, VMA21, VPS28, VPS41, VRK2, VSIR, VTCN1, VWA7, WBP1L, WDR5, WDR6, WDR91, WDTC1, WFDC11, WFDC8, WRAP53, WSCD2, WWP2, XAB2, XAGE5, XKR6, XPNPEP2, XPO1, YAE1, YIF1A, YJEFN3, YTHDF1, YTHDF3, ZBTB47, ZC3H4, ZC3HAV1, ZCCHC3, ZDHHC17, ZFAT, ZFTRAF1, ZFYVE9, ZHX1, ZMIZ2, ZMYND19, ZNF140, ZNF18, ZNF251, ZNF28, ZNF280C, ZNF292, ZNF337, ZNF343, ZNF382, ZNF529, ZNF532, ZNF567, ZNF628, ZNF7, ZNF70, ZNF740, ZNF850, ZNF862, ZNG1E, ZNG1F, ZSCAN26, ZSCAN31

Column: MCO2-6-e70261-s004.xlsx-down_TET3-KO_PQ_vs_Cas9_PQ-Unnamed_10
Genes (270): ACCS, ADCY7, ADPRHL1, AGGF1, ALKBH1, AP5B1, APOC4, APRT, ARHGAP45, ARHGEF18, ARID4B, ARL2BP, ARL6IP4, ARL6IP6, ASAP3, ASH2L, ATG2A, ATP1A2, ATP5F1B, B9D2, BCL10, BEST3, BHMT, BPI, BPIFB4, BTNL8, C1R, C2, C5orf34, C6orf47, CCDC120, CCR6, CD79B, CDH5, CEACAM3, CELA2A, CEP170, CES4A, CHAC2, CHODL, CLHC1, COMMD5, COMMD9, COQ8B, CREB3L4, CRKL, CSRNP3, CTSA, CUL7, CWC22, DAB1, DBX1, DCAF5, DCTN1, DDC, DDX21, DDX59, DEFB123, DHX16, DIDO1, DNALI1, EFHD2, EHMT2, EIF4G3, EPHB6, ERBIN, ERP27, ESPNL, EXOSC6, FADS6, FGF10, FIZ1, FKBP11, FKBP4, FRMD6, GAGE12C, GAGE12D, GAGE12E, GAGE12F, GAGE12G, GAGE12I, GAGE6, GALE, GEMIN7, GGA3, GGPS1, GHR, GJD4, GNLY, GPBP1, GPR61, GPR62, GPR75, GPR75-ASB3, GRAP2, GRM4, GTPBP2, GTSE1, GZMK, H2AC18, H2AC19, H3C14, H3C15, HES7, ICAM2, ICAM4, ICAM5, IFFO1, IL33R, IQSEC3, ISOC2, ITPKC, JPH3, KAT5, KAZN, KCNE2, KIAA1958, KRT37, KRTAP19-5, LAYN, LBP, LCK, LGALS12, LHX6, LMBRD2, LNPEP, LRRD1, MACROD2, MAD2L1BP, MAN1B1, MAP1S, MCAM, MDK, MOGS, MRPS7, MSTO1, MT4, MTA3, MYL6B, NASP, NCAPG2, NECAB3, NEURL2, NFATC2, NMI, NOL10, NOTCH2, NUP205, OPLAH, OR2V1, OR4D11, OSBPL6, OSTN, P3H3, PACC1, PAEP, PCDHB8, PDE2A, PDE4A, PDRG1, PEG10, PEX10, PEX13, PGM1, PHKG1, PKD1L2, PLA2G2A, PLCH2, PLEKHG5, PLK1, PLP2, PLPPR3, POLQ, PPP2R2B, PPT2, PRAMEF27, PRAMEF9, PRELID3A, PRG4, PRKAA1, PROCA1, PRPF40A, PRPF40B, PRPSAP2, PRSS38, PSCA, PSRC1, PTGR1, PTPRCAP, PTPRF, PTPRN2, PTPRR, PUS10, QRICH1, RAB11B, RABL2B, RAD9A, RAI14, RASA4B, RASGRF2, RBBP5, RBBP8NL, RERE, RGS4, RMI2, RPA1, RPA2, RPS14, RPS27A, RRAS, RTTN, RUNDC3B, SART1, SCAF1, SCAMP3, SDCCAG8, SEC24C, SEL1L, SEPTIN4, SEPTIN5, SERPINF2, SFI1, SGCE, SH2B3, SKP2, SLC22A14, SLC22A4, SLC39A1, SLC47A2, SLC7A9, SLIRP, SMYD4, SP1, SPATC1, SPDYE8, SRA1, SRRM5, SYPL2, SYT2, SZRD1, TBK1, TBXA2R, TCEA2, TEX10, TFF3, TMBIM4, TMEM52, TMEM72, TMEM91, TMSB10, TNK1, TP53I11, TRAP1, TSPAN2, TTC28, TTC39C, TTL, TUBB3, UQCC5, USP36, WNT2B, WNT6, ZMYM4, ZMYND19, ZNF212, ZNF230, ZNF282, ZNF343, ZNF524, ZNF579

Column: MCO2-6-e70261-s004.xlsx-up_Cas9_PQ_vs_Cas_9-Unnamed_10
Genes (601): A4GALT, AAAS, ABAT, ABR, ACACA, ACAD10, ACAP3, ACCS, ACOT7, ACOT8, ACTA2, ACTBL2, ACTRT2, ACVRL1, ACYP2, ADA, ADAMTS4, ADISSP, ADM2, ALG6, ALKBH1, AMOTL2, ANKRD33B, ANKRD35, ANKRD60, AP3D1, AP5B1, APBA3, APP, ARHGAP39, ARHGAP44, ARHGEF5, ARL6IP4, ARTN, ASIC1, ASPA, ASXL1, ATAD2, ATMIN, ATOSB, ATP1A4, ATP5F1B, ATP6V0B, AXDND1, BAIAP2L2, BAZ2B, BCL10, BFSP1, BICDL2, BKGD, BPIFA3, BPIFB6, BRAP, BRI3, BTF3L4, BTNL8, BTNL9, BYSL, C16orf95, C19orf12, C1QTNF3, C1R, C1orf21, C2, C20orf144, C6, C8orf76, C8orf82, CA13, CA3, CABLES2, CACNA1E, CAMK1, CAMP, CAMSAP2, CAMSAP3, CAPG, CATSPERD, CCDC127, CCL28, CCT3, CD63, CD8B, CDH15, CDH19, CDKN3, CECR2, CELA2A, CELA3B, CELSR1, CEP72, CES4A, CFAP276, CFAP418, CHAC2, CHST7, CIBAR2, CLDN2, CLDN6, CLHC1, CLPTM1L, CLUL1, CMA1, CNR2, COL20A1, COMMD1, COMMD5, COPS6, COQ8B, CPA2, CPA4, CPNE9, CREB3L4, CRLS1, CSH1, CSRNP3, CTAGE15, CUL7, CYP1B1, CYP4A22, DAZAP2, DBX1, DDT, DDX21, DDX43, DEFB119, DEFB4B, DIO1, DLG5, DNA2, DNAH10, DNAI7, DNAJC14, DPEP2, DPH3, DRICH1, DSTN, DUS1L, DVL2, DYNLT2, DYNLT4, E2F2, EAPP, EDRF1, EFHD2, EFNA2, EGFLAM, EGFR, EHMT2, EIF2B5, ELAPOR1, ELL, ELOB, EMC9, EMILIN1, EML4, ENG, ENTR1, EPN3, ERBB3, ERBIN, ERGIC1, ERMARD, ESPL1, ESPNL, ESYT1, EXO1, F12, FA2H, FABP3, FAM107B, FAM124A, FAM177B, FAM20A, FAM217B, FAM229A, FAS, FBLN5, FBRSL1, FCGR2C, FCRLA, FDXR, FEV, FFAR3, FGF22, FJX1, FKBP4, FNDC11, FOXS1, FRMD6, FSTL3, GALNT1, GAS2L3, GEMIN4, GGCX, GHR, GLP1R, GMEB2, GNG13, GPR107, GPR75, GPR75-ASB3, GRAPL, GRM4, GSDMC, GSDMD, GSTM5, GTPBP4, H1-4, H2AC18, H2AC19, H2BC5, H3C14, H3C15, H4C11, H4C4, HDHD5, HEG1, HERPUD1, HES7, HIPK1, HIVEP3, HM13, HMBOX1, HNRNPCL2, HOXB3, HOXC5, HOXC9, HPR, HSH2D, HYCC1, ICAM4, ICAM5, IDH3B, IGSF3, IHO1, IL11, IL1R2, IL33R, INAVA, ING3, INPP4B, INTS9, IQSEC3, IRX1, ISOC2, ITGA2, ITPKC, KANSL2, KAT5, KCNA5, KCNG3, KCNG4, KCNJ2, KCNQ3, KCTD19, KEL, KHDC1, KIAA0513, KIAA1958, KIFC3, KIR3DL1, KLHDC10, KLHDC2, KLHDC4, KLHL21, KRT13, KRT37, KRT6B, KRT75, KRT76, KRT83, KRTAP19-4, KRTAP5-6, LALBA, LAYN, LCN6, LDHD, LDLRAD1, LGALS8, LGR6, LHFPL3, LIFR, LIN9, LKAAEAR1, LMOD1, LONP1, LRG1, LRRC14, LRRC24, LRRC36, LRRC59, LRRC75A, MACROD2, MAG, MANBAL, MAP1S, MAP3K12, MARCHF7, MARK2, MATN4, MBD1, MBD3L1, MCAT, MCHR1, MCRS1, MDK, MECR, MED18, MED20, MEGF6, MFSD11, MICOS10, MICOS10-NBL1, MMP15, MOGS, MPG, MROH5, MRPL13, MS4A12, MS4A3, MT1X, MTA3, MTBP, MTCH2, MTG2, MUC20, MUCL3, MUTYH, MVD, MYLK3, MYO19, MYO1A, MYO7B, N4BP2, NAIP, NBPF20, NCCRP1, NCOA5, NDRG1, NDUFA12, NDUFA6, NDUFS2, NECAB3, NELL2, NFAM1, NHLH2, NID1, NKIRAS1, NKTR, NKX6-2, NMI, NOL6, NOTCH4, NOTUM, NPEPL1, NPIPB15, NPY4R, NR1H3, NRBP2, NRDC, NUPR2, NUTM2A, OCLN, OPRL1, OR14C36, OR2A7, OR2AE1, OR4C45, OR4X2, OR5B17, OR6B3, OR6Y1, OR8S1, OSBPL2, OSBPL6, OSM, OTOL1, OXNAD1, P3H3, PACSIN3, PADI1, PAEP, PAPPA2, PAQR7, PARK7, PAXBP1, PAXIP1, PCBP4, PDE2A, PDE4DIP, PEDS1, PEDS1-UBE2V1, PEMT, PGD, PHKG1, PI3, PIGW, PKD1L2, PKLR, PLCH2, PLEC, PLEKHG4, PLK1, PLP1, PLP2, PMPCA, POLI, POLQ, PPM1A, PPP2R2B, PRG4, PRKCZ, PRLH, PRLR, PRPSAP2, PRSS38, PSCA, PTBP1, PTPRR, QRICH1, RAB6C, RABGEF1, RANGRF, RASA4B, RB1, RBBP8NL, RBPJL, RCSD1, RECQL4, RETREG3, RFPL4A, RFWD3, RGMB, RGS4, RHBDD2, RHO, RHOBTB1, RILPL1, RIMKLB, RPL15, RPL41, RPL5, RPS27A, RPTN, RSPH1, RTTN, RUNDC3B, S100A7, SACK1G, SAV1, SAXO1, SBK3, SCGB2A2, SDHA, SEC22C, SEC24C, SEL1L, SELENOT, SEMA7A, SERPINF2, SETDB1, SGK2, SH2D3C, SIAH1, SIT1, SKAP1, SLA2, SLC12A5, SLC16A4, SLC1A7, SLC22A14, SLC2A14, SLC30A8, SLC38A1, SLC39A1, SLC48A1, SLC6A17, SLC6A7, SLIRP, SLX4, SMARCD3, SMOC1, SMOX, SNTA1, SNX32, SP1, SP7, SPACA4, SPANXB1, SPATC1, SPEF1, SPNS3, SPRR2B, SPRR3, SRGAP2, SRGAP2B, SRGAP2C, SRSF2, ST6GALNAC3, ST6GALNAC6, STAT5A, STAU1, STPG3, STX3, SUN1, SYBU, SYPL2, SZRD1, TAF1D, TAFA3, TAGLN2, TARBP2, TARS1, TCEA2, TCEA3, TCHHL1, TDRD7, TERT, TEX10, TFF3, TGFB1, TIGD7, TM4SF4, TMEM130, TMEM184A, TMEM191C, TMEM204, TMEM231, TMEM240, TMEM250, TMEM54, TMEM70, TMEM72, TMF1, TMT1B, TNFAIP6, TNFRSF11A, TNFRSF12A, TNFSF8, TNS2, TOE1, TOR1AIP1, TP53, TP53RK, TP73, TPBGL, TPGS1, TPM1, TPRN, TRAF6, TRAP1, TRIM47, TRIM63, TSACC, TSSK3, TSSK4, TTBK1, TTC23L, TTC39A, TUBB3, TUBG1, TXNDC12, UBALD1, UBE2M, UBE2W, UBL4B, UFSP1, UGT3A2, UQCR10, VAX2, VCAM1, VSTM2L, WDR33, WDR6, WDR91, WNT6, WRAP53, YEATS4, YKT6, ZBTB35, ZC3H11A, ZDBF2, ZFP64, ZHX2, ZMAT5, ZNF217, ZNF230, ZNF263, ZNF320, ZNF343, ZNF436, ZNF579, ZNF583, ZNF648, ZNF7, ZNF718, ZNF75A, ZNF777, ZNG1E, ZSWIM3

Column: MCO2-6-e70261-s004.xlsx-down_Cas9-KO_PQ_vs_Cas9-Unnamed_10
Genes (470): AACS, ABL2, ACAP3, ACER1, ACOT7, ACSS2, ACTR5, ADA, ADGRG1, AGPS, AKAP12, AKR1E2, AKTIP, ALDH3A1, ANAPC5, ANGPTL3, ANKRD22, ANKRD23, ANKRD28, APIP, APOBEC1, APOBEC3G, ARHGAP27, ARHGEF2, ARL14, ARPC3, ARRDC2, ATG16L2, ATG4B, ATMIN, ATP5F1B, ATPAF1, B3GALNT2, B3GALT4, B3GALT5, BANF2, BBIP1, BBLN, BCL2L1, BMP6, BOLA2, BOLA2B, BPIFB3, BPIFB6, BRI3, BTBD19, C19orf84, C1QTNF1, C1QTNF2, C2orf42, CA5A, CABP1, CABP7, CACNA2D2, CALD1, CALM2, CAMK2N1, CAPS2, CATSPER4, CCDC188, CCDC200, CCDC66, CCL28, CCM2, CCNE2, CCNG1, CD3E, CD72, CDA, CDC7, CDH13, CDKN2D, CETP, CFAP20, CFAP251, CFAP36, CFP, CHD6, CHI3L1, CHRNB3, CIBAR2, CIMAP1B, CIMIP7, CKAP2L, CLASRP, CLDN19, CLK1, CNPY1, CNTF, CPM, CPNE3, CREB3L1, CREB3L4, CSAG3, CSNK2A2, CTSA, CUL9, CYP2D7, CYP4X1, CYSRT1, DACT3, DAGLA, DBNDD2, DDX46, DEFB121, DENND6B, DHDH, DHRS3, DLG1, DNAH5, DNAL1, DNALI1, DPP10, DPY19L2, DUSP7, EBI3, EEF1D, EEIG2, EHBP1, EMC10, ENDOV, ENPP7, ERAP1, ERH, ERICH2, ESRRG, EXOSC2, FAAP100, FAM156A, FAM156B, FAM222A, FAM3C, FANCI, FBXO28, FBXO3, FBXO32, FBXW8, FCHSD2, FEN1, FEZ1, FGF13, FGFBP1, FGR, FRG2B, FYB1, GALR2, GARIN5A, GCLC, GCNT2, GEMIN4, GGT7, GHR, GIMAP1, GIMAP1-GIMAP5, GIT1, GJD4, GLI4, GLIPR1, GLIPR1L2, GLRX3, GMEB1, GML, GNAS, GNB2, GNG10, GOLPH3, GP2, GRAPL, GRINA, GSS, GTF2H2, GTF3C5, GTSE1, GUCA2B, GZMA, GZMK, H1-8, H3-4, HACD2, HACE1, HCAR2, HCFC1R1, HCLS1, HDAC7, HDHD5, HELZ2, HEPH, HMGCS1, HOXB9, HSD17B2, HSF4, HSPA6, HYAL4, IBA57, IFT38, IGFBP6, IKBKE, IL3, IL36A, IL4I1, IQSEC3, IRF1, IRF6, JAG1, JMY, JUNB, KCNE4, KCTD10, KIF3B, KRI1, KRTAP10-2, LATS1, LAX1, LHFPL7, LILRB1, LILRB2, LIN9, LRFN5, LRRC36, LRRC46, LRRC47, LRRFIP2, LRRN2, LUZP4, LYNX1, LYPD2, MACROD1, MAPK9, MATR3, MBLAC1, MC1R, MCAM, MCAT, MED1, MICALL1, MINPP1, MPZL3, MROH7, MRPL10, MS4A12, MSI2, MTARC1, MTCL2, MTFP1, MTHFD1L, MYH7B, MYL6, MYLIP, MYOM3, NADK2, NAT14, NATD1, NBPF14, NBPF8, NBPF9, NDRG1, NDUFA5, NDUFAF6, NDUFB9, NDUFS6, NECAB1, NEK7, NES, NFIC, NIM1K, NKD2, NKX6-3, NLRP12, NPFFR1, NR4A1, NRM, NT5C3A, NTN5, NUBP2, NUP133, OLFM2, OR10X1, OR13G1, OR1S2, OR2T2, OR52B2, OR5AK2, OR8H3, OSBP2, OSBPL1A, OTULINL, P2RX3, PABPC1L, PARP10, PARP14, PDHX, PDZK1, PEMT, PEX13, PEX16, PGAM2, PGLYRP2, PHACTR4, PHC1, PHLPP1, PIEZO1, PIGO, PKHD1L1, PLEC, PLIN5, PMFBP1, PNRC2, POLM, POMZP3, POU5F1B, PRAMEF1, PRAP1, PRKCZ, PRSS55, PSMF1, PTAFR, PTGDR2, PTGES, PTX4, PUS10, PUSL1, RAB11FIP5, RAB25, RAB30, RACGAP1, RAG1, RBBP9, RBL2, RETREG3, RFFL, RGS21, RIPOR1, RIPOR3, RMDN1, RNASE10, RNF222, RNF24, RNF26, RNF32, ROPN1L, RPL10A, RPS29, RSL1D1, RSPO1, RTL4, RTN2, RUMY1, RUNX1T1, S100A9, SACK1A, SACK1C, SAMD11, SBK3, SBNO2, SCRT1, SDSL, SEC16A, SEMA7A, SEMG1, SERPINB6, SIRT2, SIRT4, SLAMF6, SLC10A1, SLC12A3, SLC12A7, SLC13A3, SLC16A3, SLC16A4, SLC26A9, SLC27A1, SLC30A2, SLC30A8, SLC39A1, SLC39A9, SLC45A2, SLC67A1, SLFN5, SLX1A, SLX1B, SMCO3, SMIM15, SNIP1, SNX32, SOX18, SP2, SP9, SPATA25, SPINK4, SPSB3, SRGAP2, SRGAP2C, SSC5D, STRA8, SULT1A4, SYBU, SYDE2, SYT14, SYT2, TAF1C, TANGO6, TATDN1, TCF25, TGIF1, THAP4, THBD, THOC6, THRAP3, TIE1, TIGD5, TLR9, TMEM131, TMEM132A, TMEM164, TMEM258, TMEM51, TMEM8B, TNK2, TNPO3, TNRC6B, TOP1, TOP1MT, TPPP3, TRAF3IP3, TRIM64B, TRIT1, TRPC5, TRPV6, TTC39A, TTYH1, TUBG1, TUBGCP5, TUSC2, TYMP, UBE3B, UBTD2, UFC1, UNC5A, UPB1, UPK1A, UTF1, VAX2, VPS28, VPS9D1, WDR18, WDR36, WDR81, WFDC10B, WFDC13, WIPI2, WLS, WNT3A, ZBP1, ZBTB8B, ZCCHC24, ZFHX2, ZFP36L2, ZFYVE27, ZMPSTE24, ZNF234, ZNF276, ZNF34, ZNF428, ZNF483, ZNF587B, ZNF630, ZNF669, ZNF670, ZNF783, ZNF8
